Paper: PMC9788225
Source: Rummagene, which extracts columns of genes from supplementary tables. Genes are given as human symbols even where the study used another organism, and not in the table's order.

Column: JOR-40-2362.nxml--Gene
Caption: Total RNA was extracted as previously described **2**  Custom‐designed DNA primers used in the real‐time qPCR study18SACANCOL2KRT19IGF1TIMP1TGFβ1MMP3MMP13ADAMTS5IL6COX2
Genes (9): TIMP1, MMP13, MMP3, ADAMTS5, KRT19, IL6, ACAN, IGF1, MT-CO2
